Paper: PMC5432542
Gene lists read by software from the paper's tables and supplementary files (Rummagene). Names were converted to human gene symbols, whatever the organism studied; row order is not kept.

Column: fpls-08-00739.nxml--
Caption: Table **4**  Features selected and the corresponding rank over three sitesF1F2F3F4F5F6F7F8F9F10F11F12F13
Genes (10): ATP5PF, F10, F11, F12, F2, F3, F5, F7, F8, F9
